Paper: PMC10673377
Gene lists read by software from the paper's tables and supplementary files (Rummagene). Names were converted to human gene symbols, whatever the organism studied; row order is not kept.

Column: medicina-59-01899.nxml--Name
Caption: to T2DM and its interaction with INSR, PIK3R1 is also involved in immune responses (**Table 5**)  Results of the top five protein–protein interaction (PPI) network analyses conducted on the CM leaf extractSTAT3MAPK1ESR1PIK3R1NFKB1
Genes (5): ESR1, MAPK1, NFKB1, PIK3R1, STAT3
